Paper: PMC10913266
Gene lists read by software from the paper's tables and supplementary files (Rummagene). Names were converted to human gene symbols, whatever the organism studied; row order is not kept.

Column: 12885_2024_12067_MOESM1_ESM.docx-0-Supplementary_Table_1_The_information_of_672_genes_related_to_PANoptosome_1
Genes (565): AATF, ABL1, ACAA2, ACKR3, ACVR1, ACVR1B, ADORA1, AEN, AGT, AGTR2, AIFM1, AKT1, ANXA6, APAF1, APPL1, AR, ARHGEF2, ARL6IP5, ARMC10, ARRB2, ASAH2, ATF3, ATF4, ATM, ATP2A1, ATP2A3, ATP5IF1, AVP, BAD, BAG3, BAG5, BAG6, BAK1, BAX, BBC3, BCAP31, BCL10, BCL2, BCL2A1, BCL2L1, BCL2L10, BCL2L11, BCL2L12, BCL2L14, BCL2L2, BCL3, BCLAF1, BDKRB2, BDNF, BECN1, BID, BIK, BIRC6, BLOC1S2, BMF, BMP4, BMP5, BMPR1B, BNIP3, BNIP3L, BOK, BRCA1, BRCA2, BRSK2, BTK, CAAP1, CASP1, CASP10, CASP12, CASP2, CASP3, CASP4, CASP5, CASP8, CASP8AP2, CASP9, CAV1, CCAR2, CCK, CD14, CD24, CD27, CD28, CD38, CD3E, CD44, CD5, CD70, CD74, CDIP1, CDKN1A, CDKN2D, CEBPB, CFLAR, CHAC1, CHCHD10, CHEK2, CIB1, CIDEB, CLU, COA8, COL2A1, CRADD, CREB3, CREB3L1, CRH, CRIP1, CSF2, CSNK2A1, CSNK2A2, CTH, CTNNA1, CTSC, CTTN, CUL1, CUL2, CUL3, CUL4A, CUL5, CX3CL1, CX3CR1, CXCL12, CYLD, CYP1B1, DAB2IP, DAP, DAP3, DAPK1, DAPK2, DAPK3, DAPL1, DAXX, DBH, DCC, DDIAS, DDIT3, DDIT4, DDX3X, DDX47, DDX5, DEDD, DEDD2, DELE1, DEPTOR, DIABLO, DIDO1, DNAJA1, DNAJC10, DNM1L, DPF2, DYRK2, E2F1, E2F2, EDA2R, EIF2AK3, ELL3, ENO1, EP300, EPHA2, EPO, ERBB3, ERCC6, ERN1, ERN2, ERO1A, ERP29, EYA1, EYA2, EYA3, EYA4, FADD, FAF1, FAIM, FAIM2, FAM162A, FAS, FASLG, FASTK, FBH1, FBXW7, FEM1B, FGA, FGB, FGF10, FGFR1, FGFR3, FGG, FHIT, FIGNL1, FIS1, FNIP2, FSTL1, FXN, FYN, FZD9, G0S2, GABARAP, GATA1, GATA4, GCLM, GDNF, GFRAL, GGCT, GHITM, GNAI2, GNAI3, GPER1, GPX1, GRINA, GSDME, GSK3A, GSK3B, GSKIP, GSTP1, GZMB, HDAC1, HERPUD1, HGF, HIC1, HIF1A, HINT1, HIP1, HIP1R, HIPK1, HIPK2, HMGB2, HMOX1, HNRNPK, HRAS, HRK, HSPA1A, HSPA1B, HSPB1, HTRA2, HTT, HYAL2, HYOU1, ICAM1, IFI16, IFI27, IFI27L1, IFI27L2, IFI6, IFNB1, IFNG, IGF1, IKBKE, IL12A, IL19, IL2, IL20RA, IL33, IL4, IL6R, IL7, INCA1, ING2, ING5, INHBA, INHBB, INS, ITGA6, ITGAM, ITGAV, ITM2C, ITPR1, ITPRIP, IVNS1ABP, JAK2, JMY, JUN, KDM1A, KITLG, KRT18, KRT8, LCK, LGALS12, LGALS3, LRRK2, LTBR, LY96, MADD, MAEL, MAGEA3, MAP2K5, MAP3K5, MAPK7, MAPK8, MAPK8IP1, MAPK8IP2, MAPK9, MARCHF7, MAZ, MCL1, MDM2, MELK, MFF, MIF, MKNK2, MLH1, MLLT11, MMP9, MNT, MOAP1, MPV17L, MSH2, MSH6, MSX1, MUC1, MUL1, MYBBP1A, NACC2, NANOS3, NBN, NCK1, NCK2, NDUFA13, NDUFS3, NFATC4, NFE2L2, NGF, NGFR, NHERF1, NKX3-1, NLE1, NME5, NMT1, NOC2L, NOG, NOL3, NONO, NOS3, NOX1, NR4A2, NUPR1, OPA1, P2RX4, P2RX7, P4HB, PAK2, PAK5, PARK7, PARP1, PARP2, PAWR, PCGF2, PDCD10, PDCD5, PDCD6, PDIA3, PDK1, PDK2, PDPK1, PDX1, PEA15, PELI3, PERP, PF4, PHIP, PHLDA3, PIAS4, PIDD1, PIH1D1, PIK3R1, PINK1, PLAGL2, PLAUR, PLEKHF1, PLSCR3, PMAIP1, PML, POLB, POU4F1, POU4F2, PPARD, PPIA, PPIF, PPM1F, PPP1CA, PPP1R13B, PPP1R15A, PPP2R1B, PPP3CC, PPP3R1, PRDX2, PRELID1, PRKCA, PRKCD, PRKDC, PRKN, PRKRA, PRODH, PSEN1, PSMD10, PSME3, PTEN, PTGIS, PTH, PTPMT1, PTPN1, PTPN2, PTPRC, PTTG1IP, PYCARD, QARS1, RACK1, RAF1, RB1, RB1CC1, RBCK1, RELA, RET, RFFL, RHOT1, RHOT2, RIPK1, RIPK3, RNF183, RNF186, RNF34, RNF41, RPL11, RPL26, RPS27L, RPS3, RPS6KB1, RPS7, RRP8, RTKN2, RTL10, S100A8, S100A9, SCG2, SCN2A, SCRT2, SELENOK, SELENOS, SENP1, SEPTIN4, SERINC3, SERPINE1, SFN, SFPQ, SFRP1, SFRP2, SGMS1, SGPL1, SGPP1, SH3RF1, SHH, SHISA5, SIAH1, SIAH2, SIRT1, SIVA1, SKIL, SLC25A5, SLC35F6, SMAD3, SNAI1, SNAI2, SNW1, SOD1, SOD2, SORT1, SP100, SRC, SRPX, SST, SSTR3, STK11, STK24, STK25, STK3, STK4, STRADB, STX4, STYXL1, SYVN1, TAF9, TAF9B, TCF7L2, TERT, TFDP1, TFDP2, TFPT, TGFB1, TGFB2, TGFBR1, THBS1, TICAM1, TICAM2, TIMM50, TIMP3, TLR3, TLR4, TM2D1, TMBIM1, TMBIM6, TMC8, TMEM102, TMEM109, TMEM117, TMEM14A, TMEM161A, TNFAIP3, TNFRSF10A, TNFRSF10B, TNFRSF10C, TNFRSF12A, TNFRSF1A, TNFRSF1B, TNFRSF25, TNFSF10, TNFSF12, TOPORS, TP53, TP53BP2, TP63, TP73, TPD52L1, TPT1, TRADD, TRAF1, TRAF2, TRAF7, TRAP1, TRIAP1, TRIB3, TRIM32, TRIM39, TXNDC12, TYROBP, UACA, UBB, UBE2K, UBE4B, UBQLN1, UMOD, UNC5B, URI1, USP28, USP47, VDAC2, VNN1, WDR35, WNT4, WWOX, XBP1, YAP1, YBX3, YWHAB, YWHAE, YWHAG, YWHAH, YWHAQ, YWHAZ, ZC3HC1, ZDHHC3, ZMYND11, ZNF205, ZNF385A, ZNF385B, ZNF622, ZSWIM2

Column: 12885_2024_12067_MOESM1_ESM.docx-0-Supplementary_Table_1_The_information_of_672_genes_related_to_PANoptosome_2
Genes (48): AIM2, BAK1, BAX, CASP1, CASP3, CASP4, CASP5, CASP6, CASP8, CASP9, CHMP2A, CHMP2B, CHMP3, CHMP4A, CHMP4B, CHMP4C, CHMP6, CHMP7, CYCS, ELANE, GPX4, GSDMA, GSDMB, GSDMC, GSDMD, GSDME, GZMB, HMGB1, IL18, IL6, IRF1, IRF2, NLRC4, NLRP1, NLRP2, NLRP3, NLRP6, NLRP7, NOD1, NOD2, PJVK, PLCG1, PRKACA, PYCARD, SCAF11, TIRAP, TP53, TP63

Column: 12885_2024_12067_MOESM1_ESM.docx-0-Supplementary_Table_1_The_information_of_672_genes_related_to_PANoptosome_3
Genes (91): AIFM1, ALOX15, BAX, BCL2, BID, BIRC2, BIRC3, CAMK2B, CAPN1, CAPN2, CASP1, CASP8, CFLAR, CHMP1A, CHMP2A, CHMP2B, CHMP4A, CHMP4B, CHMP4C, CHMP5, CHMP6, CHMP7, CYBB, CYLD, DNM1L, EIF2AK2, FADD, FAF1, FAS, FASLG, FTH1, FTL, GLUD1, GLUD2, HMGB1, HSP90AA1, IFNAR1, IFNAR2, IFNB1, IFNG, IFNGR1, IFNGR2, IL33, IRF9, JAK1, JAK2, JAK3, MAPK8, MLKL, NLRP3, PARP1, PGAM5, PLA2G4A, PPIA, PPID, PYCARD, RBCK1, RIPK1, RIPK3, RNF31, SHARPIN, SMPD1, SPATA2, SQSTM1, STAT1, STAT2, STAT3, STAT4, STAT5A, STAT5B, STAT6, TICAM1, TLR3, TLR4, TNFAIP3, TNFRSF10A, TNFRSF10B, TNFRSF1A, TNFSF10, TRADD, TRAF2, TRAF5, TRPM7, TYK2, USP21, VDAC1, VDAC2, VDAC3, VPS4A, XIAP, ZBP1
